Gene lists read by software from the paper's tables and supplementary files (Rummagene). Names were converted to human gene symbols, whatever the organism studied; row order is not kept.

Genes (369): ABCC1, ABHD3, ACP7, ADAMTS2, AFDN, AHRR, AKNA, AKR1B1, AKR1C1, AKR1C3, AMBRA1, ANKMY2, ANKRD10, ANP32A, AOC3, AP1B1, AP2A2, APEX1, ARHGAP19, ARHGEF17, ARL17B, ARL2, ATAD3A, ATM, ATP11A, B4GALT3, BAHCC1, BBLN, BBS1, BBS5, BCL9, BDH2, BLOC1S1, BMS1, BOP1, BRAP, BRAT1, BRWD3, C1R, C3, C4A, CAMKMT, CAPN15, CCDC74B, CCDC85C, CCDC86, CCL4, CCND1, CCNYL1, CCZ1, CD248, CDC42BPB, CHRNB1, CIAO1, CLN3, CNOT12, CNTNAP1, COG3, COL5A2, COMMD4, CORO7-PAM16, CREBBP, CRIP1, CSNK1G2, CSPG4, CYB561D2, CZIB, DAP, DAZAP1, DCK, DDX11, DENND5B, DIS3, DLST, DNAJC8, DNM1, DNM3, DOP1B, DPH2, DSTYK, DTD2, DYNLL1, ECM2, EEF2KMT, EGR1, EID1, EIF1AX, EIF3C, EIF3I, ELK1, ELP1, ELP5, EOLA1, ERV3-1, EXOC7, FAM156A, FAM220A, FAM234A, FAM25A, FASTKD5, FAU, FBXL20, FBXO7, FLAD1, FLCN, FNBP4, FOXN2, FRG1, FSCN1, GALNT4, GAN, GBA1, GGT1, GLT8D2, GLTP, GOLGA2, GOLGA8A, GOLGB1, GOSR2, GPHRB, GPRASP3, GPS1, GPS2, GPT2, GYG2, H2AC18, H2AC8, H3C14, H4C1, HDGFL3, HERC2, HGH1, HIGD1A, HINT1, HMGN1, HMGN2, HNRNPA3, HPS6, HS2ST1, HSPB1, HSPB2, IER3IP1, IK, IL10RB, IL15, INMT, ISCU, ITGA11, JADE2, JMJD1C, JMJD7, KANK1, KCNJ12, KCTD9, KDELR2, KIAA1614, KIF13B, KIF18B, KLF5, KPNA2, KRABD1, KRT19, LACC1, LAGE3, LAMA5, LAMB1, LRBA, LRRC37A, LRRK2, LYRM2, LZTS3, MAP2K3, MAP3K4, MAPRE1, MARK2, MED1, MED26, MED27, MEIG1, MICB, MID1IP1, MLYCD, MPPE1, MPV17, MPZL1, MROH1, MRPL10, MRPL33, MRPL42, MRPL45, MRPL53, MT1G, MT2A, MXRA5, MYOF, NAA60, NAGLU, NDUFC1, NDUFV2, NEK2, NFATC3, NMNAT1, NOL11, NOTCH2, NPLOC4, NSG1, NTRK3, NUDT15, NUS1, OPHN1, PA2G4, PABIR3, PAGR1, PCBP4, PDPR, PECAM1, PER2, PET100, PEX26, PFKL, PHC2, PID1, PINK1, PLAC9, PLXNA2, PMAIP1, PMS2, POLR2E, POLR2M, POLRMT, POM121C, PPP1R3D, PPP3R1, PPP4R3A, PRDX3, PRICKLE3, PRKX, PROB1, PRORP, PSMA4, PTDSS2, PTPRF, PTPRS, PWWP2B, PXMP2, RAB42, RAC1, RAD1, RAET1G, RASA4, RBM12B, RBM38, RFC2, RGPD5, RNF213, RPL18A, RPL39, RPS15, RPS17, RRN3, RRP7A, RSU1, RUMY1, SAMD4B, SARS2, SCO1, SELENOO, SEPTIN7, SERF1B, SF3B6, SFPQ, SGF29, SHLD2, SIRPA, SKP1, SLC16A6, SLC25A10, SLC25A51, SLC35F2, SLU7, SLX1A, SLX1B, SMG1, SMG9, SMIM11, SMIM8, SMOX, SNX18, SNX29, SNX3, SPATA45, SPIN3, SPINDOC, SPOCK1, SRRT, SS18L2, STK26, STK36, SUGT1, SULT1A4, SUMO1, SVEP1, TADA2A, TAOK2, TAP2, TBC1D10A, THAP12, THRA, TLK2, TM9SF1, TMEM154, TMEM18, TMEM256, TMEM41A, TMEM59L, TMTC1, TNFRSF10D, TNIP1, TOMM40, TPRG1L, TRAK1, TRO, TSPYL2, TUBB3, TUT7, TVP23B, TYRO3, TYW1, U2AF1, UBE2C, UBE2D4, UBE2L3, UBE2M, UBE2R2, UBE2V1, UBR3, ULK4, UNC13B, UNC93B1, UPK3BL1, UQCR10, UQCRFS1, USP36, USP8, VCPKMT, VPS13B, WASF2, WBP2, WRNIP1, XAGE2, XRCC1, XRCC6, YIPF2, ZC3H15, ZFP28, ZFP41, ZFTRAF1, ZMYM4, ZNF132, ZNF212, ZNF292, ZNF324, ZNF425, ZNF469, ZNF646, ZNF701, ZNF786, ZNFX1, ZNG1A
Column: 13742_2015_61_MOESM3_ESM.txt--HumanGeneSymbol; 13742_2015_61_MOESM3_ESM.txt--HumanGeneID_1

Genes (367): ABCC1, ABHD3, ACP7, ADAMTS2, ADM2, AFDN, AHRR, AKNA, AKR1B1, AKR1C1, AKR1C3, ANKMY2, ANKRD10, ANP32A, AOC3, AP1B1, AP2A2, APEX1, ARHGAP19, ARHGEF17, ARL17A, ARL2, ATAD3A, ATM, ATP11A, B4GALT3, BAHCC1, BBLN, BBS1, BBS5, BCL9, BDH2, BLOC1S1, BMS1, BOP1, BRAP, BRAT1, BRWD3, C1R, C3, C4A, CAMKMT, CAPN15, CCDC74B, CCDC85C, CCDC86, CCL4L2, CCND1, CCNYL1, CD248, CDC42BPB, CHRNB1, CIAO1, CLN3, CNOT12, CNTNAP1, COG3, COL5A2, COMMD4, CORO7, CREBBP, CRIP1, CSNK1G2, CSPG4, CYB561D2, CZIB, DAP, DAZAP1, DCK, DDX11, DENND5B, DIS3, DLST, DNAJC8, DNM1, DOP1B, DPH2, DSTYK, DTD2, DTX3L, DYNLL1, ECM2, EEF2KMT, EGR1, EID1, EIF1AX, EIF3C, EIF3I, ELK1, ELP1, ELP5, EOLA1, ERV3-1, EXOC7, FAM156A, FAM220A, FAM234A, FAM25A, FASTKD5, FAU, FBXL20, FBXO7, FLAD1, FLCN, FNBP4, FOXN2, FRG1, FSCN1, GALNT4, GAN, GBA1, GGT1, GLT8D2, GLTP, GOLGA2, GOLGA8A, GOLGB1, GOSR2, GPHRA, GPRASP3, GPS1, GPS2, GPT2, GYG2, H2AC19, H2AC6, H2BC21, H3C14, H4C15, HDGFL3, HERC2, HGH1, HIGD1A, HINT1, HMGN1, HMGN2, HMGN4, HNRNPA3, HPS6, HS2ST1, HSPB1, HSPB2, IER3IP1, IK, IL10RB, IL15, INMT, ISCU, ITGA11, JADE2, JMJD1C, JMJD7, KANK1, KCNJ12, KCTD9, KDELR2, KIAA1614, KIF13B, KIF18B, KLF5, KPNA2, KRABD1, KRT19, LACC1, LAGE3, LAMA5, LAMB1, LRBA, LRRC37A2, LRRK2, LYRM2, LYRM4, MAP2K3, MAP3K4, MAP7D3, MAPRE1, MARK2, MED1, MED26, MED27, MEIG1, MICB, MID1IP1, MLYCD, MPPE1, MPV17, MPZL1, MROH1, MRPL10, MRPL33, MRPL42, MRPL45, MRPL53, MT2A, MXRA5, MYOF, NAA60, NAGLU, NDUFC1, NDUFV2, NEK2, NFATC3, NMNAT1, NOL11, NOTCH2, NPLOC4, NSG1, NTRK3, NUDT15, NUS1, OPHN1, PA2G4, PAGR1, PCBP4, PDPR, PECAM1, PER2, PET100, PEX26, PFKL, PHC2, PID1, PINK1, PLAC9, PLXNA2, PMAIP1, PMS2, POLR2E, POLR2M, POLRMT, POM121C, PPP1R3D, PPP3R1, PPP4R3A, PRDX3, PRICKLE3, PRKX, PROB1, PRORP, PSMA4, PTDSS2, PTPRF, PTPRS, PWWP2B, PXMP2, RAB42, RAC1, RAD1, RAET1G, RASA4, RBM12B, RBM38, RFC2, RGPD5, RNF213, RPL18A, RPL39L, RPS15, RPS17, RRN3, RRP7A, RSU1, RUMY1, SAMD4B, SARS2, SCO1, SELENOO, SEPTIN7, SERF1A, SF3B6, SFPQ, SGF29, SHLD2, SIRPA, SKP1, SLC16A6, SLC25A10, SLC25A51, SLC35F2, SLU7, SLX1A, SLX1B, SMG1, SMG9, SMIM11, SMIM8, SMOX, SNX18, SNX29, SNX3, SPATA45, SPIN3, SPINDOC, SPOCK1, SRRT, SS18L2, STK26, STK36, SUGT1, SULT1A4, SUMO1, SVEP1, TADA2A, TAOK2, TAP2, TBC1D10A, THAP12, THRA, TLK2, TM9SF1, TMEM154, TMEM18, TMEM256, TMEM41A, TMEM59L, TMTC1, TNFRSF10D, TNIP1, TOMM40, TPRG1L, TRAK1, TRO, TSPYL2, TUBB3, TUT7, TVP23B, TYRO3, TYW1, U2AF1, UBE2C, UBE2D4, UBE2L3, UBE2M, UBE2R2, UBE2V1, UBR3, ULK4, UNC13B, UNC93B1, UPK3BL1, UQCR10, UQCRFS1, USP36, USP8, VCPKMT, VPS13B, WASF2, WBP2, WRNIP1, XAGE2, XRCC1, XRCC6, YIPF2, ZC3H15, ZFP28, ZFP41, ZFTRAF1, ZMYM4, ZNF132, ZNF212, ZNF292, ZNF324B, ZNF425, ZNF646, ZNF786, ZNFX1, ZNG1B
Column: 13742_2015_61_MOESM3_ESM.txt--ATProteinAccession

Genes (405): ABCB7, ABCC5, ABCD1, ABHD14A, ACTA2, ADAP1, AK6, AKAP17A, AKIRIN1, ALDH3B1, ALDH7A1, ALG3, AMBRA1, ANAPC15, ANKHD1, ANKHD1-EIF4EBP3, ANKLE2, ANXA6, APOBEC3F, ARFGAP3, ARHGAP23, ARMCX5, ARSL, ASAP3, ATP5MF, ATP6V1E1, ATPAF1, B9D2, BABAM2, BCL2L2-PABPN1, BIVM, BLVRA, BRCC3, BTBD6, BTN3A1, BTN3A2, BUB3, C11orf58, C11orf96, C17orf100, C1orf122, C1orf159, C5orf63, C6orf47, C8orf58, CAPN5, CARS2, CASP6, CASP8AP2, CASTOR1, CCT8, CD302, CD40, CDC42BPA, CDC7, CELF1, CHCHD10, CHML, CHMP1B, CHMP3, CHMP4A, CHST2, CHST7, CHTF18, CIZ1, CLGN, CLINT1, CLP1, CLTB, CMKLR1, CNN2, COL5A1, COPS8, CPNE7, CPSF1, CRIP2, CS, CST3, CTSA, CTTN, CWC15, CYB5D2, CYBC1, DAGLB, DCP1A, DDX3X, DDX3Y, DHX37, DMD, DMKN, DNAJB6, DNAJC30, DNASE1L1, DNMBP, DPP3, DTNBP1, DUSP2, DYNC2I1, EBP, ECD, EED, EFHD2, EID3, EIF4B, ELF4, ELFN1, EMG1, ENO2, EPS8L2, ERBB3, ERCC3, ERCC5, ERGIC2, EVPLL, EXOSC9, FAM133B, FAM149A, FBXW4, FERMT1, FGFRL1, FHL1, FOSB, FOXC1, FOXM1, FRMD8, FSBP, FTSJ1, FXN, GAPVD1, GARIN6, GATD1, GDPD5, GGA1, GNB1, GNL3L, GPC1, GPD1L, GPKOW, GPR161, GPR4, GRIPAP1, GRK6, HDAC8, HERC3, HES6, HNRNPK, HOGA1, HOXB8, HSF1, HSPA2, HSPD1, IDS, IER2, IFIT1, IL33R, IL3RA, INTS10, INTS11, IST1, ISY1, ITGB3, JMJD8, JRK, JRKL, KCNAB2, KCND2, KCNMA1, KCTD10, KCTD7, KIAA0930, KTI12, LAMP2, LMF2, LOC391322, LOXL2, LYPLA1, MAL2, MAN2B2, MAP7D3, MAPK11, MAPKBP1, MARS2, MDK, MDP1, MEMO1, MGAT2, MIA3, MIB2, MICALL2, MOSMO, MRFAP1, MRPL12, MRPL28, MSANTD3-TMEFF1, MSH2, MSN, MTA1, MTM1, MTO1, MUSTN1, MYL2, NACA, NCAPG2, NDUFAF2, NEDD8, NFYB, NLRC5, NOC4L, NOL3, NOMO1, NPB, NSMCE3, NUP50, NVL, NXPH3, OMA1, OPA3, OSBPL5, OST4, PABIR1, PALM2AKAP2, PAN2, PARP10, PCDHGA10, PCDHGA8, PCDHGB5, PCDHGB6, PCDHGB7, PCSK1N, PCYT1A, PDCL3, PDF, PDGFRB, PGBD4, PGGHG, PHB2, PHF19, PHF20L1, PIGV, PIGZ, PIM3, PJA1, PKIG, PLCXD1, PLEKHA5, PLPPR2, PLXNB2, POLE, POLR2H, PORCN, PPFIA4, PPP1R14A, PPP1R16A, PPP1R9B, PPP2CB, PPP2R3B, PRAF2, PRDX4, PRELID1, PRIM2, PRKAR1B, PRMT1, PRUNE1, PTGES3L, PTMA, PUDP, PWP2, PYGB, QPRT, RAB43, RAB6B, RAB7B, RAC2, RAD9A, RBBP4, RBM14-RBM4, RBM39, RDH14, RDH5, RECQL4, REEP6, RGPD4, RHOQ, RNF103, RNF123, RNF208, RPE, RPL26L1, RPS6KA3, RRM2, RSPH9, RSRC1, RTN2, S1PR5, SBF2, SCAMP1, SDC1, SDF4, SDHD, SEC16A, SEC22B, SEC24D, SEMA3B, SEPTIN10, SH3KBP1, SINHCAF, SIRT3, SLC10A3, SLC22A5, SLC25A22, SLC35B2, SLC37A4, SLC38A10, SLC43A1, SLC9A1, SMAD5, SMARCA1, SMIM43, SMPD4, SMS, SNF8, SP110, SPIN2B, SPON1, SPSB2, SREBF1, SRP72, SRSF8, SSH1, ST13, STAT4, STAU2, STRADB, STX18, STX4, SUCLG2, SULF2, SYN3, TAF1, TAF9, TATDN1, TBC1D25, TBC1D9B, TBL1X, TDG, TEX264, THBS2, TIGD2, TMED2, TMEM120A, TMEM130, TMEM175, TMEM185A, TMEM185B, TMEM201, TMEM240, TNFRSF6B, TNFSF9, TNK2, TOB2, TOLLIP, TPGS1, TPPP3, TRIM4, TRIM41, TRNP1, TSLIG1, TSR2, TXN2, U2AF1L4, UBA1, UBE2E2, UBE2J2, UBXN7, UBXN8, ULK1, USP27X, USP9X, UTP14A, UTP14C, UTP18, VASP, VDR, VPS37B, WBP1, WBP1L, WDR44, WDR74, WFS1, YTHDF3, YWHAZ, ZBED1, ZBED11, ZBED6, ZDHHC9, ZFAND2A, ZFAND5, ZNF148, ZNF197, ZNF280C, ZNF417, ZNF518A, ZNF747, ZNF837, ZSWIM1
Column: 13742_2015_61_MOESM4_ESM.txt--HumanGeneSymbol

Genes (398): ABCB7, ABCC5, ABCD1, ABHD14A, ACTA2, ADAP1, AKAP17A, AKIRIN1, ALDH3B1, ALDH7A1, ALG3, ANAPC15, ANKHD1, ANKHD1-EIF4EBP3, ANKLE2, ANXA6, APOBEC3F, ARFGAP3, ARHGAP23, ARMCX5, ARSL, ASAP3, ATP5MF, ATP6V1E1, ATPAF1, B9D2, BABAM2, BCL2L2-PABPN1, BIVM, BLVRA, BRCC3, BTBD6, BTN3A2, BUB3, C11orf58, C11orf96, C17orf100, C1orf122, C1orf159, C5orf63, C6orf47, C8orf58, CAPN5, CARS2, CASP6, CASP8AP2, CASTOR1, CCT8, CD302, CD40, CDC42BPA, CDC7, CELF1, CHCHD10, CHML, CHMP1B, CHMP3, CHMP4A, CHST2, CHST7, CHTF18, CIZ1, CLGN, CLINT1, CLP1, CLTB, CMKLR1, CNN2, COL5A1, COPS8, CPNE7, CPSF1, CRIP2, CS, CST3, CTSA, CTTN, CWC15, CYB5D2, CYBC1, DAGLB, DCP1A, DDX3X, DHX37, DMD, DMKN, DNAJB6, DNAJC30, DNASE1L1, DNMBP, DPP3, DTNBP1, DUSP2, DYNC2I1, EBP, ECD, EED, EFHD2, EID3, EIF4B, ELF4, ELFN1, EMG1, ENO2, EPS8L2, ERBB3, ERCC3, ERCC5, ERGIC2, EXOSC9, FAM133B, FAM149A, FBXW4, FERMT1, FGFRL1, FHL1, FOSB, FOXC1, FOXM1, FRMD8, FSBP, FTSJ1, FXN, GAPVD1, GATD1, GDPD5, GGA1, GNB1, GNL3L, GPC1, GPD1L, GPKOW, GPR161, GPR4, GRIPAP1, GRK6, HDAC8, HERC3, HES6, HNRNPK, HOGA1, HOXB8, HSF1, HSPA2, HSPD1, IDS, IER2, IFIT1, IL33R, IL3RA, INTS10, INTS11, IST1, ISY1, ITGB3, JMJD8, JRK, JRKL, KCNAB2, KCND2, KCNMA1, KCTD10, KCTD7, KIAA0930, KTI12, LAMP2, LMF2, LOC391322, LOXL2, LYPLA1, MAL2, MAN2B2, MAP7D3, MAPK11, MAPKBP1, MARS2, MDK, MDP1, MEMO1, MGAT2, MIA3, MIB2, MICALL2, MOSMO, MRFAP1, MRPL12, MRPL28, MSANTD3-TMEFF1, MSH2, MSN, MTA1, MTM1, MTO1, MUSTN1, MYL2, NACA, NCAPG2, NDUFAF2, NEDD8, NFYB, NLRC5, NOC4L, NOL3, NOMO1, NPB, NSMCE3, NUP50, NVL, NXPH3, OMA1, OPA3, OSBPL5, OST4, PABIR1, PALM2AKAP2, PAN2, PARP10, PCDHGA10, PCDHGA8, PCDHGB5, PCDHGB6, PCDHGB7, PCSK1N, PCYT1A, PDCL3, PDF, PDGFRB, PGBD4, PGGHG, PHB2, PHF19, PHF20L1, PIGV, PIGZ, PIM3, PJA1, PKIG, PLCXD1, PLEKHA5, PLPPR2, PLXNB2, POLE, POLR2H, PORCN, PPFIA4, PPP1R14A, PPP1R16A, PPP1R9B, PPP2CB, PPP2R3B, PRAF2, PRDX4, PRELID1, PRIM2, PRKAR1B, PRMT1, PRUNE1, PTGES3L, PTMA, PUDP, PWP2, PYGB, QPRT, RAB43, RAB6B, RAB7B, RAC2, RAD9A, RBBP4, RBM14-RBM4, RBM39, RDH14, RDH5, RECQL4, REEP6, RGPD4, RHOQ, RNF103, RNF123, RNF208, RPE, RPL26L1, RPS6KA3, RRM2, RSPH9, RSRC1, RTN2, S1PR5, SBF2, SCAMP1, SDC1, SDF4, SDHD, SEC16A, SEC22B, SEC24D, SEMA3B, SEPTIN10, SH3KBP1, SINHCAF, SIRT3, SLC10A3, SLC22A5, SLC25A22, SLC35B2, SLC37A4, SLC38A10, SLC43A1, SLC9A1, SMAD5, SMARCA1, SMIM43, SMPD4, SMS, SNF8, SP110, SPIN2B, SPON1, SPSB2, SREBF1, SRP72, SRSF8, SSH1, ST13, STAT4, STAU2, STRADB, STX18, STX4, SUCLG2, SULF2, SYN3, TAF1, TAF9, TATDN1, TBC1D25, TBC1D9B, TBL1X, TDG, TEX264, THBS2, TIGD2, TMED2, TMEM120A, TMEM130, TMEM175, TMEM185A, TMEM185B, TMEM201, TMEM240, TNFRSF6B, TNFSF9, TNK2, TOB2, TOLLIP, TPGS1, TPPP3, TRIM4, TRIM41, TRNP1, TSLIG1, TSR2, TXN2, U2AF1L4, UBA1, UBE2E2, UBE2J2, UBXN7, UBXN8, ULK1, USP27X, USP9X, UTP14C, UTP18, VASP, VDR, VPS37B, WBP1, WBP1L, WDR44, WDR74, WFS1, YTHDF3, YWHAZ, ZBED1, ZBED11, ZBED6, ZDHHC9, ZFAND2A, ZFAND5, ZNF148, ZNF197, ZNF280C, ZNF417, ZNF518A, ZNF747, ZNF837, ZSWIM1
Column: 13742_2015_61_MOESM4_ESM.txt--ATGeneSymbol

Paper: PMC4403674
